Paper: PMC10686415
Gene lists read by software from the paper's tables and supplementary files (Rummagene). Names were converted to human gene symbols, whatever the organism studied; row order is not kept.

Column: mmc2.xlsx-B_SynGO_Comparison-hgnc_symbol
Caption: we determined the complement of proteins that were quantitatively enriched in each synapse type (**Table S2**)  Table S2. Protein quantification for synapse-enriched proteins including SynGO annotation, related to Figure 2(A) List of all synapse-enriched proteins including quantitative information.(B) Overlap between synapse-enriched proteins and the SynGO database.(C) Enrichments for top-level SynGO terms for the 15 synapse subtypes
Genes (2365): AAK1 AARS1 ABAT ABCE1 ABHD10 ABHD12 ABHD17A ABHD17B ABHD17C ABHD6 ABI1 ABI2 ABI3 ABL1 ABL2 ABLIM1 ABLIM2 ABLIM3 ABR ACACA ACAN ACAP2 ACAT2 ACBD6 ACHE ACLY ACOT7 ACOT9 ACSBG1 ACSF3 ACSS2 ACTB ACTBL2 ACTC1 ACTG1 ACTN1 ACTN2 ACTN4 ACTR10 ACTR1A ACTR1B ACTR2 ACTR3 ACTR3B ACTR3C ACYP2 ADAM10 ADAM11 ADAM22 ADAM23 ADCY1 ADCY5 ADCY8 ADCY9 ADD1 ADD2 ADD3 ADGRA1 ADGRB1 ADGRB3 ADGRL1 ADGRL2 ADGRL3 ADK ADO ADORA1 ADORA2A ADORA2B ADORA3 ADPRH ADRA1A ADRA2A ADRA2C ADRB1 ADRB2 ADRM1 ADSL ADSS2 AFDN AGAP1 AGAP2 AGAP3 AGFG1 AGRN AHCYL2 AHSA1 AIFM3 AIMP1 AIP AJM1 AK1 AK2 AK4 AK5 AKAP1 AKAP10 AKAP12 AKAP5 AKAP7 AKAP9 AKR1A1 AKR1B1 AKT1 ALB ALCAM ALDH18A1 ALDH1A1 ALDH1B1 ALDH5A1 ALDOA ALDOC ALG2 ALK AMPD2 AMPH ANK1 ANK2 ANK3 ANKRD63 ANKS1B ANO1 ANO2 ANO6 ANXA1 ANXA11 ANXA5 ANXA6 ANXA7 AP1B1 AP1G1 AP1M1 AP1S1 AP1S2 AP2A1 AP2A2 AP2B1 AP2M1 AP2S1 AP3B2 AP3D1 AP3M1 AP3M2 AP3S1 AP3S2 APBA1 APBA2 APBB1 APC2 APH1A APLP2 APMAP APOA4 APOE APP APPL1 APPL2 ARAF ARC ARF1 ARF4 ARF5 ARF6 ARFGAP1 ARFGAP3 ARFGEF1 ARFGEF2 ARFGEF3 ARFIP2 ARHGAP1 ARHGAP22 ARHGAP26 ARHGAP32 ARHGAP35 ARHGAP39 ARHGAP44 ARHGDIA ARHGEF15 ARHGEF2 ARHGEF7 ARHGEF9 ARL3 ARL6 ARL6IP5 ARL8A ARL8B ARMC6 ARMC8 ARPC2 ARPC3 ARPC4 ARPC5 ARPC5L ARRB1 ARRB2 ASAH1 ASAP1 ASAP2 ASL ASRGL1 ASS1 ASTN1 ATAD1 ATAD3A ATAT1 ATCAY ATG16L1 ATG3 ATG7 ATG9A ATIC ATL1 ATL2 ATOX1 ATP1A1 ATP1A3 ATP1B1 ATP1B3 ATP2A2 ATP2B1 ATP2B2 ATP2B3 ATP2B4 ATP2C1 ATP5IF1 ATP5ME ATP5PB ATP5PF ATP6AP1 ATP6AP2 ATP6V0A1 ATP6V0A4 ATP6V0C ATP6V0D1 ATP6V0E2 ATP6V1A ATP6V1B1 ATP6V1B2 ATP6V1C1 ATP6V1D ATP6V1E1 ATP6V1F ATP6V1G1 ATP6V1G2 ATP6V1H ATP8A1 ATP8A2 ATP9A ATPAF1 ATXN10 AURKA AVL9 AVP AXIN1 BACE1 BAG5 BAG6 BAIAP2 BAIAP3 BASP1 BCAN BCAP31 BCAS1 BCAS3 BCAT1 BCL11A BCL2L1 BCR BCS1L BDNF BEGAIN BIN1 BLOC1S1 BLOC1S6 BLTP1 BLTP3B BLVRA BOLA1 BPHL BRAF BRINP1 BRK1 BRSK1 BRSK2 BSG BSN BTBD8 BTBD9 BTF3L4 BZW1 C12orf57 C1QBP C1QL1 C1QL2 C1QL3 C1QTNF4 C2CD2L CA4 CA8 CAB39 CABP1 CACNA1A CACNA1B CACNA1C CACNA1D CACNA1E CACNA1H CACNA2D1 CACNA2D2 CACNA2D3 CACNB1 CACNB2 CACNB3 CACNB4 CACNG2 CACNG3 CACNG4 CACNG5 CACNG7 CACNG8 CACYBP CADM1 CADM2 CADM3 CADPS CADPS2 CALB1 CALB2 CALCA CALCOCO1 CALCRL CALD1 CALY CAMK1 CAMK1D CAMK2A CAMK2B CAMK2G CAMK4 CAMKK2 CAMKV CAMSAP3 CAND1 CANX CAP1 CAP2 CAPN1 CAPN2 CAPNS1 CAPRIN1 CAPZA2 CAPZB CASK CASKIN1 CBLN1 CBLN2 CBR1 CCDC177 CCDC43 CCDC6 CCDC92 CCK CCNY CCT2 CCT3 CCT4 CCT5 CCT7 CCT8 CD2AP CD47 CD99L2 CDC37 CDC42 CDC50A CDH1 CDH10 CDH11 CDH13 CDH2 CDH23 CDH6 CDH8 CDH9 CDIP1 CDK14 CDK5 CDK5R1 CDKL5 CDS2 CDV3 CEP170 CEP170B CFAP418 CFL1 CFL2 CHD4 CHGA CHGB CHL1 CHMP2A CHMP2B CHMP3 CHMP4B CHMP5 CHMP6 CHMP7 CHP1 CHRM1 CHRM2 CHRM3 CHRM4 CHRNA1 CHRNA10 CHRNA3 CHRNA4 CHRNA5 CHRNA6 CHRNA7 CHRNA9 CHRNB1 CHRNB2 CHRNB3 CHRNB4 CHRND CHRNE CHRNG CIAPIN1 CISD3 CKMT1A CKMT1B CLCN3 CLEC3A CLEC3B CLIC4 CLIP1 CLIP2 CLPP CLPTM1 CLSTN1 CLSTN2 CLSTN3 CLTA CLTB CLTC CLU CLVS1 CLYBL CMPK2 CNDP2 CNIH2 CNIH3 CNKSR2 CNN3 CNNM1 CNP CNR1 CNRIP1 CNTFR CNTN1 CNTN2 CNTN4 CNTN5 CNTN6 CNTNAP1 CNTNAP2 CNTNAP4 COA7 COASY COMT COPB1 COPS2 COPS3 COPS4 COPS5 COPS6 COPS7A COPS8 CORO1A CORO1B CORO1C CORO2A CORO2B CORO7 COTL1 COX5A COX7A1 CPE CPEB1 CPEB2 CPEB3 CPEB4 CPLX1 CPLX2 CPLX3 CPNE4 CPNE6 CPNE7 CPSF2 CPT1A CPT1C CPT2 CRIP2 CRIPT CRK CRKL CRMP1 CRTAC1 CRTC1 CRYAB CRYM CRYZ CSDE1 CSE1L CSNK1D CSNK2A1 CSNK2A2 CSNK2A3 CSNK2B CSPG5 CSRP1 CSTB CTBP1 CTBP2 CTNNA1 CTNNA2 CTNNB1 CTNND1 CTNND2 CTSD CTTN CTTNBP2 CUL1 CUL2 CUL3 CXADR CYB5R1 CYC1 CYCS CYFIP1 CYFIP2 CYLD CYP46A1 CYRIA CYRIB CYTH1 CYTH2 DAAM1 DAB2IP DACT1 DAD1 DAG1 DAGLA DAPK1 DARS1 DBN1 DBNL DCC DCLK1 DCLK2 DCTN1 DCTN2 DCTN3 DCTN4 DCTN5 DCTN6 DDAH2 DDC DDHD2 DDX1 DENR DGCR8 DGKB DGKE DGKG DGKI DGKQ DGKZ DHRS1 DIAPH1 DICER1 DIP2B DIRAS1 DIRAS2 DISC1 DLG1 DLG2 DLG3 DLG4 DLG5 DLGAP1 DLGAP2 DLGAP3 DLGAP4 DLST DMAC2L DMD DMTN DMWD DMXL1 DMXL2 DNAJA1 DNAJA2 DNAJB1 DNAJB2 DNAJB4 DNAJB6 DNAJC5 DNAJC6 DNER DNM1 DNM1L DNM2 DNM3 DOC2A DOC2B DOCK1 DOCK10 DOCK7 DPP6 DPYSL2 DPYSL3 DPYSL5 DRD1 DRD2 DRD3 DRD4 DRD5 DRG2 DROSHA DRP2 DSP DSTN DTD1 DTNA DTNBP1 DVL1 DVL3 DYNC1H1 DYNC1I1 DYNC1I2 DYNC1LI1 DYNC1LI2 DYNLL2 DYNLRB1 ECHDC1 EEA1 EEF1A2 EEF1D EEF2 EEF2K EFNA5 EFNB1 EFNB2 EFNB3 EFR3B EGLN1 EHD1 EHD3 EHD4 EIF1AX EIF1AY EIF2B2 EIF2S1 EIF2S2 EIF2S3 EIF3A EIF3B EIF3C EIF3CL EIF3D EIF3E EIF3F EIF3I EIF3L EIF4A2 EIF4A3 EIF4B EIF4E EIF4EBP1 EIF4EBP2 EIF4G1 EIF4G2 EIF4G3 EIF4H EIF5 EIF5A EIF5AL1 EIF5B EIF6 EIPR1 ELAVL1 ELAVL2 ELAVL4 ELFN1 ELFN2 ELMO2 ELOB ELOC EMB EMC2 EML1 EML2 ENAH ENDOD1 ENO1 ENO2 ENOPH1 ENPP6 ENSA EPB41L3 EPDR1 EPHA3 EPHA4 EPHA7 EPHB1 EPHB2 EPM2AIP1 EPN1 EPN2 EPS15 EPS15L1 EPS8 ERBB2 ERBB4 ERBIN ERC1 ERC2 ERGIC1 ERMN ERP29 ERP44 ETFA ETFB ETHE1 EVI5 EVL EXOC2 EXOC3 EXOC4 EXOC5 EXOC7 EXOC8 EZR F8A1 F8A2 F8A3 FABP3 FABP5 FABP7 FAF2 FAHD1 FAM107B FAM114A2 FAM131B FAM163B FAM171A2 FAM81A FARP1 FASN FBXL16 FBXL20 FBXO2 FBXO41 FBXO45 FDPS FERMT2 FEZ1 FGA FGB FGF1 FGG FH FILIP1 FIS1 FKBP1A FKBP1B FKBP1C FKBP4 FLII FLNA FLOT1 FLOT2 FLRT3 FMNL1 FMR1 FN1 FNBP1 FRMPD4 FRRS1L FSCN1 FSD1 FUBP1 FXR1 FXR2 FXYD6 FYN FZD1 FZD4 FZD5 FZD8 FZD9 G6PD GABARAPL2 GABBR1 GABBR2 GABRA1 GABRA2 GABRA3 GABRA4 GABRA5 GABRA6 GABRB1 GABRB2 GABRB3 GABRD GABRE GABRG2 GABRG3 GABRR1 GABRR2 GAD1 GAD2 GAP43 GAPDH GAPVD1 GARS1 GART GATC GATD1 GBE1 GCH1 GCLC GCLM GDA GDAP1 GDAP1L1 GDI1 GDI2 GDPD1 GDPD5 GET3 GFRA2 GGA1 GGA3 GGT7 GHRL GHSR GIPC1 GIT1 GIT2 GLG1 GLO1 GLOD4 GLRA1 GLRA2 GLRA3 GLRB GLRX3 GLRX5 GLTP GMFB GMPS GNA11 GNAI1 GNAI2 GNAI3 GNAZ GNB1 GNB2 GNB5 GNG10 GNG13 GNG2 GNG3 GNG4 GNG7 GNL1 GOLGA7B GOT1 GPC1 GPC2 GPC4 GPC6 GPD1 GPD1L GPER1 GPHN GPI GPM6A GPM6B GPR158 GPRIN1 GPRIN3 GPSM1 GPX4 GRB2 GRIA1 GRIA2 GRIA3 GRIA4 GRID1 GRID2 GRID2IP GRIK1 GRIK2 GRIK3 GRIK4 GRIK5 GRIN1 GRIN2A GRIN2B GRIN2C GRIN2D GRIN3A GRIN3B GRIP1 GRIP2 GRIPAP1 GRK2 GRK3 GRM1 GRM2 GRM3 GRM4 GRM5 GRM7 GRM8 GRN GRP GSG1L GSK3A GSK3B GSPT1 GSTO1 GSTP1 GSTZ1 GUCY1A1 GUCY1B1 GUK1 HABP4 HACD3 HAP1 HAPLN1 HAPLN4 HARS2 HCN1 HCN2 HDAC11 HDAC6 HGS HIBADH HIBCH HINT1 HINT2 HIP1 HIP1R HNRNPA0 HNRNPA1 HNRNPA2B1 HNRNPA3 HNRNPAB HNRNPD HNRNPDL HNRNPF HNRNPH1 HNRNPH2 HNRNPK HNRNPL HNRNPLL HNRNPM HNRNPU HNRNPUL1 HNRNPUL2 HOMER1 HOMER2 HOMER3 HPCA HPCAL1 HPCAL4 HPRT1 HRAS HSBP1 HSDL1 HSP90AA1 HSP90AB1 HSP90B1 HSPA12A HSPA2 HSPA4L HSPA5 HSPA8 HSPE1 HSPH1 HTR1A HTR1B HTR1D HTR2A HTR3A HTR5A HTR7 HTRA2 HTT HUWE1 HYCC2 HYOU1 ICAM5 IDH1 IDH3A IDH3G IGBP1 IGBP1C IGF1 IGF1R IGLON5 IGSF21 IGSF9B IL1RAP IL1RAPL1 IL1RAPL2 ILDR2 IMPACT IMPDH1 IMPDH2 INA INPP1 INPP5A INPP5J IPCEF1 IPO5 IPO7 IQSEC1 IQSEC2 IQSEC3 IRGQ ISOC1 IST1 ITGA2 ITGA3 ITGA5 ITGA8 ITGB1 ITGB3 ITGB4 ITGB5 ITM2B ITM2C ITPA ITPKA ITPR1 ITPR3 ITSN1 JAK2 JPT1 JUP KALRN KANK4 KBTBD11 KCNA1 KCNA2 KCNA3 KCNA4 KCNAB1 KCNAB2 KCNB1 KCNC1 KCNC2 KCNC3 KCNC4 KCND2 KCND3 KCNH1 KCNJ10 KCNJ11 KCNJ2 KCNJ3 KCNJ6 KCNJ8 KCNJ9 KCNMA1 KCNMB4 KCNN2 KCNQ5 KCTD16 KCTD8 KGD4 KIAA0513 KIAA1217 KIAA1549 KIAA1671 KIF17 KIF21A KIF2A KIF5A KIF5B KIF5C KIFAP3 KIT KLHL17 KPNA1 KPNA2 KPNA3 KPNA4 KPNB1 KPTN KRAS KSR1 L1CAM LAMA2 LAMA4 LAMA5 LAMB2 LAMC1 LAMP1 LAMP2 LAMP5 LAMTOR2 LAMTOR3 LANCL1 LANCL2 LASP1 LCK LCP1 LDHA LGALSL LGI1 LHFPL4 LIN7A LIN7B LIN7C LINGO1 LNPK LPAR1 LPAR2 LRFN1 LRFN2 LRFN3 LRFN4 LRFN5 LRPAP1 LRRC4 LRRC47 LRRC4B LRRC4C LRRC59 LRRC7 LRRK2 LRRTM1 LRRTM2 LRRTM3 LRRTM4 LSAMP LYN LYPLA1 LYPLA2 LYSMD1 LZTS1 LZTS3 M6PR MACROD1 MADD MAG MAGI1 MAGI2 MAGI3 MAL2 MAOA MAOB MAP1A MAP1B MAP1LC3A MAP1S MAP2 MAP2K1 MAP2K2 MAP2K4 MAP4 MAP6 MAP6D1 MAPK1 MAPK10 MAPK14 MAPK3 MAPK8 MAPK8IP3 MAPK9 MAPRE1 MAPRE2 MAPRE3 MAPT MARCKS MARCKSL1 MARK1 MARK2 MARK3 MARK4 MAT2A MAT2B MBLAC2 MCAT MCTP2 MDGA1 MDGA2 MDH1 MDH2 ME2 MECP2 MECR MFSD6 MGLL MGST3 MICAL3 MIF MIMS2 MINDY1 MINDY2 MINK1 MOB4 MPDZ MPI MPO MPP1 MPP2 MPRIP MRAS MRPL12 MRPL15 MRPL37 MRPL55 MRPS31 MRPS9 MRS2 MSRA MTCL3 MTFR1L MTHFD1 MTHFD1L MTMR1 MTMR9 MTOR MTPN MTRES1 MTSS2 MYADM MYH10 MYL12B MYL6 MYO18A MYO5A MYO5B MYO6 MYO9A NAE1 NAP1L1 NAP1L4 NAPA NAPB NAPG NARS1 NBEA NCALD NCAM1 NCAM2 NCAN NCDN NCEH1 NCK1 NCK2 NCKAP1 NCKIPSD NCS1 NCSTN NDEL1 NDRG1 NDRG3 NDRG4 NDUFA12 NDUFA7 NDUFAF2 NDUFB7 NDUFS5 NDUFS6 NEBL NECAB2 NECAP1 NECTIN1 NECTIN3 NEDD4 NEDD4L NEDD8 NEFH NEFL NEFM NEGR1 NETO1 NETO2 NF1 NFASC NFU1 NGDN NGEF NGFR NIPSNAP3A NIPSNAP3B NLGN1 NLGN2 NLGN3 NLGN4X NLGN4Y NME1 NME2 NME3 NMT1 NMT2 NOS1 NOS1AP NPFF NPM1 NPPA NPTN NPTX1 NPTX2 NPTXR NPY NPY1R NPY2R NPY5R NR3C1 NR3C2 NRBP2 NRCAM NRG1 NRG2 NRG3 NRGN NRIP2 NRN1 NRP1 NRP2 NRXN1 NRXN2 NRXN3 NSF NSFL1C NSG1 NSMF NT5C NT5DC3 NT5E NTM NTN1 NTNG1 NTNG2 NTRK2 NTRK3 NUCLEOLIN NUDC NUDCD3 NUDT3 NUDT5 NUFIP1 NUMB NUMBL NWD2 OCRL OGA OGDH OGT OLA1 OLFM1 OLFM2 OLFM3 OPHN1 OPRD1 OPRK1 OPRM1 OSBP OSBPL1A OSBPL6 OSBPL8 OSCP1 OTUB1 OXCT1 OXR1 OXSR1 P2RX1 P2RX2 P2RX3 P2RX6 P2RX7 P2RY1 P2RY2 P2RY4 P4HB PABPC1 PACS1 PACSIN1 PACSIN2 PAFAH1B1 PAFAH1B2 PAFAH1B3 PAICS PAIP1 PAK1 PAK2 PAK3 PAK5 PAK6 PALM PALS2 PAM PARK7 PARN PCBP1 PCBP2 PCDH15 PCDH17 PCDH8 PCK2 PCLO PCP4L1 PCSK1N PCYOX1L PCYT2 PDAP1 PDCD10 PDCD5 PDCD6 PDE1A PDE1B PDE2A PDE4A PDE4D PDIA3 PDP1 PDPK1 PDPR PDXK PDXP PDYN PEA15 PEF1 PENK PEX5L PFDN2 PFDN5 PFDN6 PFKL PFKM PFKP PFN1 PFN2 PGAM1 PGAM2 PGAM4 PGBD5 PGD PGK1 PGM1 PGM2L1 PGP PGRMC1 PHACTR1 PHB1 PHB2 PHF24 PHGDH PHPT1 PHYHIP PHYHIPL PICALM PICK1 PIK3C3 PIK3R4 PIN1 PIP4K2A PIP4K2B PIP4K2C PIP5K1C PITHD1 PITPNA PITPNB PITPNC1 PITPNM1 PITRM1 PKM PKP1 PKP4 PLAA PLAT PLCB1 PLCB2 PLCB3 PLCB4 PLCG1 PLCH2 PLCL2 PLCXD3 PLD1 PLD3 PLEKHA5 PLEKHA6 PLEKHG5 PLG PLP1 PLPPR4 PLS3 PLXNA1 PLXNA4 PLXNB1 PLXNC1 PLXND1 PMCH PMM1 PNKD PNPO PORCN PPA1 PPA2 PPFIA1 PPFIA2 PPFIA3 PPFIA4 PPFIBP2 PPIA PPID PPM1A PPM1E PPM1H PPME1 PPP1CA PPP1CB PPP1CC PPP1R12A PPP1R12B PPP1R1B PPP1R2 PPP1R21 PPP1R2B PPP1R9A PPP1R9B PPP2CA PPP2R1A PPP2R1B PPP2R2A PPP2R5A PPP2R5B PPP2R5C PPP2R5E PPP3CA PPP3CB PPP3CC PPP3R1 PPP5C PPP6C PPP6R3 PPTC7 PRDX2 PRDX3 PRKAA1 PRKACA PRKACB PRKAR1A PRKAR1B PRKAR2A PRKAR2B PRKCA PRKCB PRKCD PRKCE PRKCG PRKCI PRKCSH PRKCZ PRKN PRMT1 PRMT8 PRPS1 PRR7 PRRT1 PRRT2 PRRT3 PRUNE1 PRUNE2 PRXL2B PSD PSD2 PSD3 PSEN1 PSEN2 PSENEN PSMA1 PSMA2 PSMA3 PSMA4 PSMA5 PSMA6 PSMA7 PSMB1 PSMB2 PSMB3 PSMB4 PSMB5 PSMB6 PSMB7 PSMC1 PSMC2 PSMC3 PSMC4 PSMC5 PSMC6 PSMD1 PSMD11 PSMD12 PSMD13 PSMD14 PSMD2 PSMD3 PSMD4 PSMD5 PSMD6 PSMD7 PSMD8 PSMD9 PSME1 PSME2 PSPH PTEN PTGES3 PTK2 PTK2B PTN PTPA PTPN11 PTPN23 PTPN9 PTPRA PTPRD PTPRE PTPRF PTPRN2 PTPRO PTPRS PTPRT PTPRZ1 PUM1 PUM2 PURA PURB PURG PVALB PYGB PYGM QDPR QKI RAB10 RAB11A RAB11B RAB11FIP3 RAB11FIP5 RAB14 RAB17 RAB18 RAB1A RAB1B RAB21 RAB26 RAB27B RAB2A RAB30 RAB33A RAB33B RAB35 RAB39B RAB3A RAB3B RAB3C RAB3GAP1 RAB4A RAB4B RAB5A RAB5B RAB5C RAB6A RAB6B RAB7A RAB8A RAB8B RAB9A RAB9B RABAC1 RABEP1 RABGAP1 RABGEF1 RABGGTA RABL6 RAC1 RAC3 RAD23B RALA RALBP1 RAN RANBP1 RANBP6 RAP1A RAP1B RAP1GAP RAP1GAP2 RAP1GDS1 RAP2A RAP2B RAP2C RAPGEF2 RAPGEF4 RAPH1 RAPSN RARS1 RASA3 RASAL1 RASGRP2 RBMX RCN1 RCN2 RDX REEP2 RELA RELB REPS1 REPS2 RETREG2 RGS10 RGS14 RGS17 RGS6 RGS7 RGS7BP RGS8 RGS9 RHEB RHOA RHOB RHOG RIC8A RIMBP2 RIMBP3 RIMBP3B RIMBP3C RIMS1 RIMS2 RIMS3 RIMS4 RNF10 RNF14 RNF141 RNF19A RNF214 RNF216 RNH1 RNPEP ROCK1 ROCK2 ROGDI ROR2 RP2 RPH3A RPL10 RPL10A RPL11 RPL12 RPL13 RPL13A RPL14 RPL15 RPL17 RPL18 RPL18A RPL19 RPL21 RPL22 RPL23 RPL23A RPL24 RPL26 RPL27 RPL27A RPL28 RPL29 RPL3 RPL30 RPL31 RPL32 RPL34 RPL35 RPL35A RPL36 RPL36A RPL37 RPL37A RPL38 RPL4 RPL5 RPL6 RPL7 RPL7A RPL8 RPL9 RPLP0 RPLP1 RPLP2 RPN1 RPN2 RPS10 RPS11 RPS12 RPS13 RPS14 RPS15 RPS15A RPS16 RPS17 RPS18 RPS19 RPS2 RPS20 RPS21 RPS23 RPS24 RPS25 RPS26 RPS27 RPS27A RPS28 RPS3 RPS3A RPS4X RPS5 RPS6 RPS6KA1 RPS6KA4 RPS6KA5 RPS6KA6 RPS6KB1 RPS6KC1 RPS7 RPS8 RPS9 RPSA RRAS2 RRBP1 RTN1 RTN3 RTN4 RTN4R RUFY3 RUNDC3A RUVBL1 RUVBL2 RWDD1 S100A11 S100A16 S100A5 SACM1L SARM1 SARS1 SARS2 SBF1 SCAI SCAMP1 SCAMP3 SCAMP5 SCCPDH SCG2 SCN10A SCN11A SCN1A SCN1B SCN2A SCN2B SCN3B SCN4B SCN8A SCRIB SCRN1 SCRN3 SCYL2 SDCBP SDR39U1 SEC14L1 SEC14L2 SEC22B SEC23A SEC31A SEMA3A SEMA3F SEMA4B SEMA4F SEPTIN11 SEPTIN3 SEPTIN5 SEPTIN6 SEPTIN7 SEPTIN8 SEPTIN9 SERINC1 SERPINB1 SETD7 SETSIP SFPQ SFXN1 SGIP1 SGSM1 SGTA SGTB SH3BGRL3 SH3GL1 SH3GL2 SH3GL3 SH3GLB1 SH3GLB2 SH3KBP1 SHANK1 SHANK2 SHANK3 SHISA6 SHISA7 SHISA8 SHISA9 SHMT2 SHROOM2 SIK3 SIPA1L1 SIRPA SIRPB1 SIRPG SIRT2 SIRT3 SKP1 SLC10A4 SLC12A5 SLC16A1 SLC16A3 SLC16A7 SLC17A6 SLC17A7 SLC17A8 SLC18A1 SLC18A2 SLC18A3 SLC1A1 SLC1A2 SLC1A4 SLC1A6 SLC1A7 SLC20A2 SLC22A2 SLC22A23 SLC24A4 SLC25A1 SLC25A13 SLC25A25 SLC25A3 SLC29A1 SLC29A2 SLC2A1 SLC2A13 SLC2A3 SLC2A4 SLC30A1 SLC30A3 SLC30A9 SLC32A1 SLC38A1 SLC39A10 SLC3A2 SLC44A2 SLC4A10 SLC4A3 SLC4A4 SLC4A8 SLC5A7 SLC6A1 SLC6A11 SLC6A17 SLC6A2 SLC6A3 SLC6A4 SLC6A5 SLC6A6 SLC6A7 SLC6A8 SLC6A9 SLC7A14 SLC7A5 SLC7A8 SLC8A1 SLC8A2 SLC8A3 SLC9A1 SLC9A6 SLITRK1 SLITRK2 SLITRK3 SLITRK4 SLK SLMAP SMAP1 SMAP2 SMPD3 SNAP23 SNAP25 SNAP29 SNAP47 SNAP91 SNAPIN SNCA SNCB SNCG SNPH SNTA1 SNX1 SNX14 SNX16 SNX2 SNX27 SNX30 SNX4 SNX5 SNX6 SNX7 SNX9 SOD1 SORBS2 SORCS2 SORCS3 SORT1 SPARC SPARCL1 SPATA2L SPHK2 SPIRE1 SPTAN1 SPTB SPTBN1 SPTBN2 SRC SRCIN1 SRGAP2 SRGAP2B SRGAP2C SRGN SRI SRM SRR SST ST13 STAM STARD10 STAT3 STAU1 STAU2 STIM1 STIP1 STK32C STK38 STK38L STK39 STMN1 STMN3 STOML2 STON2 STRAP STRN STRN3 STRN4 STUB1 STUM STX12 STX16 STX1A STX1B STX2 STX3 STX4 STX6 STX7 STXBP1 STXBP3 STXBP4 STXBP5 STXBP5L SUCLA2 SUGT1 SULT4A1 SV2A SV2B SV2C SVIP SVOP SYAP1 SYDE1 SYDE2 SYN1 SYN2 SYN3 SYNE1 SYNGAP1 SYNGR1 SYNGR2 SYNGR3 SYNGR4 SYNJ1 SYNJ2 SYNPO SYNPR SYNRG SYP SYPL1 SYT1 SYT10 SYT11 SYT12 SYT17 SYT2 SYT3 SYT4 SYT5 SYT6 SYT7 SYT9 TACC1 TACC3 TAGLN3 TALDO1 TAMALIN TANC1 TANC2 TAOK2 TARS1 TBC1D10B TBC1D2 TBC1D24 TBC1D2B TBCA TBCB TCEAL3 TCEAL5 TCEAL6 TCP1 TCP11L1 TDRD1 TDRD5 TDRD6 TECPR1 TECR TENM1 TENM2 TENM3 TENM4 TENT2 TERF2 TFR2 TFRC TH THEM6 THY1 TIAM1 TIAM2 TIMM10 TIMM13 TIMM50 TIMM8B TIMM9 TIPRL TJP1 TKT TMEM121B TMEM132A TMEM163 TMEM263 TMEM33 TMEM35A TMEM65 TMOD1 TMOD2 TMX1 TMX2 TMX4 TNC TNIK TNPO1 TNR TOLLIP TOM1 TOM1L2 TOMM34 TP53I11 TPBG TPD52 TPD52L1 TPD52L2 TPI1 TPM1 TPM3 TPP2 TPPP TPPP3 TPRG1L TRAF3 TRAPPC10 TRAPPC2L TRAPPC3 TRAPPC4 TRAPPC6B TRAPPC9 TRARG1 TRIM2 TRIM3 TRIM32 TRIM9 TRIO TRNT1 TRPV2 TSC1 TSC2 TSG101 TSN TSNAX TSPAN7 TSPOAP1 TTC1 TTC7B TTPAL TTYH1 TTYH3 TUBA1A TUBA4A TUBB TUBB2A TUBB2B TUBB3 TUBB4A TUBB6 TUFM TWF1 TWF2 TXN TXN2 TXNL1 TXNRD1 UBA1 UBA3 UBA5 UBA52 UBASH3B UBE2K UBE2L3 UBE2L5 UBE2M UBE2N UBE2O UBE2V1 UBE3A UBFD1 UBQLN1 UBQLN2 UBR4 UBXN6 UCHL1 UFC1 UFD1 UFM1 UNC13A UNC13B UNC13C UQCC1 UQCC2 UQCRFS1 USO1 USP14 USP46 USP5 USP8 VAC14 VAMP1 VAMP2 VAMP3 VAMP4 VAMP7 VAPA VAT1 VAT1L VBP1 VCAN VCP VCPIP1 VDAC1 VGF VHL VIPAS39 VPS11 VPS13A VPS13C VPS16 VPS18 VPS26A VPS26B VPS28 VPS29 VPS33B VPS35 VPS37C VPS45 VPS50 VPS51 VPS52 VPS53 VSNL1 VTA1 VTI1A VWA5A VWA8 WARS1 WASF1 WASF2 WASF3 WASL WBP2 WDFY1 WDFY3 WDR1 WDR13 WDR37 WDR44 WDR47 WDR48 WDR54 WDR7 WFS1 WIPF2 WIPI2 WLS WNK1 WNT3A WNT5A WNT7A WWOX XKR4 XPNPEP1 XPO1 XPO7 YARS1 YBX1 YBX3 YES1 YJEFN3 YKT6 YWHAB YWHAE YWHAG YWHAH YWHAQ YWHAZ ZC2HC1A ZDHHC5 ZFYVE1 ZYX
